Gene lists read by software from the paper's tables and supplementary files (Rummagene). Names were converted to human gene symbols, whatever the organism studied; row order is not kept.

Genes (5): SLC5A3 WTAP YTHDF1 YTHDF2 YTHDF3
Column: 12967_2025_7303_MOESM3_ESM.docx-2-Gene

Paper: PMC12625369
